Paper: PMC7268502 (part 1 of 2)
Source: Rummagene, which extracts columns of genes from supplementary tables. Genes are given as human symbols even where the study used another organism, and not in the table's order.

Column: 12920_2020_731_MOESM6_ESM.xlsx-ReadDepth-cosmic_gene; 12920_2020_731_MOESM6_ESM.xlsx-ReadDepth-gene_name; 12920_2020_731_MOESM6_ESM.xlsx-SVDetect_simNormal-cosmic_gene; 12920_2020_731_MOESM6_ESM.xlsx-SVDetect_simNormal-gene_name; 12920_2020_731_MOESM6_ESM.xlsx-FREEC-cosmic_gene; and 4 more
Caption: the best performer (Figs. 5, S12, Tables S11-S14, Additional files 3, 4, 5 and **6**)  Additional file 6. CNVcalling PC3 CNV calling results for PC3
Genes (380): A1CF ABL2 ABLIM3 ACBD6 ACTN2 ADAMTS14 ADCY8 ADK ADO ADRB2 AFAP1L1 AGAP5 AGAP6 AIFM2 AMELY ANGPTL1 ANKRD30A ANKRD45 ANXA11 ANXA7 AP3M1 APOBEC4 ARHGAP12 ARID4B ARID5B ARPC5 ARRDC3 ASAH2 ASAH2B ASCL5 ASPM ATOH7 ATP6V0A1 ATP6V1G3 AXDND1 B3GALNT2 B3GALT2 BPY2 C10orf53 C10orf71 C1orf21 C1orf53 CABCOCO1 CACNA1E CACNA1S CACYBP CAMK2G CAMSAP2 CAVIN1 CCDC81 CCNY CDC73 CDY1B CDY2A CDY2B CENPK CENPL CEP350 CFH CFHR1 CFHR2 CFHR3 CFHR4 CFHR5 CHAT CHCHD1 COA6 COL13A1 COMTD1 CRB1 CREM CSTF2T CTNNA1 CTNNA3 CUL2 DARS2 DAZ1 DAZ2 DDX3Y DENND1B DHX58 DHX9 DKK1 DLG5 DNA2 DNAJC12 DNAJC9 DNM3 DRGX DUSP29 DYDC1 DYDC2 ECD EDARADD EDEM3 EED EGR2 EIF1AY EIF4EBP2 EIF5AL1 EPC1 ERBIN ERCC6 ERGIC2 EYA1 F13B FAM135B FAM149B1 FAM163A FAM20B FAM241B FANCL FAR2 FASLG FBXO38 FFAR3 FIRRM FZD8 GGPS1 GHDC GJD4 GLRX2 GLUL GNG4 GPR137B GPR25 GPR42 GPR52 GRPEL2 HCRT HEATR1 HERC4 HIKESHI HK1 HKDC1 HMCN1 HNRNPH3 HSFY1 HSFY2 HSPB9 HTR4 IER5 IGFN1 INAVA IRF2BP2 IVNS1ABP JMJD1C KAT2A KAT6B KCNH4 KCNMA1 KCNT2 KDM5D KIAA1614 KIF21B KIF5B KIFAP3 KLHL20 LAD1 LAMC1 LAMC2 LCE3B LCE3C LGALS8 LGALS9C LHX4 LHX9 LIPF LIPJ LIPK LRATD2 LRMDA LRRC20 LRRTM2 LRRTM3 LYST MACROH2A2 MAT1A MBL2 MCU ME3 MEGF8 METTL13 MIER2 MR1 MRPS14 MRPS16 MTR MYC MYOC MYOZ1 MYPN NCF2 NDST2 NEK7 NEUROG3 NIBAN1 NID1 NLGN4Y NLN NMNAT2 NODAL NPFFR1 NPHS2 NPL NR5A2 NRBF2 NRP1 NTMT2 NUDT13 NUTM2B ODR4 OGDHL OIT3 OR4F17 OR51A2 OVCH1 P4HA1 PAFAH1B3 PARD3 PBLD PCBD1 PCDH11Y PCYOX1L PDC PGBD3 PHLDA3 PICALM PIK3R1 PKP1 PLA2G12B PLA2G4A PLAC9 PLAU POFUT4 POLR3A PPA1 PPIF PPP3CB PPWD1 PRDX6 PRF1 PRG4 PRKG1 PROP1 PRR19 PRRX1 PRY PRY2 PTEN PTGS2 PTHLH PTPRC QSOX1 RAB5C RABGAP1L RALGPS2 RAN RASAL2 RBMY1A1 RBMY1B RBMY1E RBMY1F RBMY1J RC3H1 REEP3 RGL1 RGS1 RGS13 RGS16 RGS18 RGS2 RGS21 RGS8 RGSL1 RHOBTB1 RNASEL RNF2 RNLS RO60 RPS24 RPS4Y1 RPS4Y2 RTKN2 RUFY2 RYR2 SAMD8 SAR1A SCAPER SCYL3 SEC24C SERPINC1 SFTPA1 SFTPA2 SFTPD SGMS1 SGPL1 SGTB SH2D4B SH3TC2 SHCBP1L SIL1 SIRT1 SLC18A3 SLC25A16 SMG7 SOAT1 SREK1 SRGN SRY STAT3 STAT5A STAT5B STX2 STX6 SUPV3L1 SWT1 SYNPO2L TACR2 TARBP1 TBATA TBCE TBL1Y TDRD5 TEDDM1 TEX35 TG TMEM145 TMEM254 TMEM26 TMEM9 TMSB4Y TMTC1 TNFSF18 TNFSF4 TNNI1 TNNT2 TOMM20 TOR1AIP1 TOR1AIP2 TOR3A TPR TRAPPC13 TRIM23 TRMT1L TSEN15 TSPAN14 TSPAN15 TSPY1 TSPY10 TSPY2 TSPY3 TSPY4 TSPY8 TYSND1 UCHL5 USP54 USP9Y UTY VAMP4 VCL VCY VCY1B VDAC2 VPS26A VRK2 XPR1 ZBTB37 ZBTB41 ZCCHC24 ZEB1 ZFY ZMIZ1 ZNF248 ZNF365 ZNF503 ZNF648 ZP4 ZSWIM8 ZWINT

Column: 12920_2020_731_MOESM6_ESM.xlsx-ReadDepth-gene_ID; 12920_2020_731_MOESM6_ESM.xlsx-SVDetect_simNormal-gene_ID; 12920_2020_731_MOESM6_ESM.xlsx-FREEC-gene_ID; 12920_2020_731_MOESM6_ESM.xlsx-CNVnator-gene_ID; 12920_2020_731_MOESM6_ESM.xlsx-MetaCNV-gene_ID; and 1 more
Caption: the best performer (Figs. 5, S12, Tables S11-S14, Additional files 3, 4, 5 and **6**)  Additional file 6. CNVcalling PC3 CNV calling results for PC3
Genes (379): A1CF ABL2 ABLIM3 ACBD6 ACTN2 ADAMTS14 ADCY8 ADK ADO ADRB2 AFAP1L1 AGAP5 AGAP6 AIFM2 AMELY ANGPTL1 ANKRD30A ANKRD45 ANXA11 ANXA7 AP3M1 APOBEC4 ARHGAP12 ARID4B ARID5B ARPC5 ARRDC3 ASAH2 ASAH2B ASCL5 ASPM ATOH7 ATP6V0A1 ATP6V1G3 AXDND1 B3GALNT2 B3GALT2 BPY2 C10orf53 C10orf71 C1orf21 C1orf53 CABCOCO1 CACNA1E CACNA1S CACYBP CAMK2G CAMSAP2 CAVIN1 CCDC81 CCNY CDC73 CDY1B CDY2A CDY2B CENPK CENPL CEP350 CFH CFHR1 CFHR2 CFHR3 CFHR4 CFHR5 CHAT CHCHD1 COA6 COL13A1 COMTD1 CRB1 CREM CSTF2T CTNNA1 CTNNA3 CUL2 DARS2 DAZ1 DAZ2 DDX3Y DENND1B DHX58 DHX9 DKK1 DLG5 DNA2 DNAJC12 DNAJC9 DNM3 DRGX DUSP29 DYDC1 DYDC2 ECD EDARADD EDEM3 EED EGR2 EIF1AY EIF4EBP2 EIF5AL1 EPC1 ERBIN ERCC6 ERGIC2 EYA1 F13B FAM135B FAM149B1 FAM163A FAM20B FAM241B FANCL FAR2 FASLG FBXO38 FFAR3 FIRRM FZD8 GGPS1 GHDC GJD4 GLRX2 GLUL GNG4 GPR137B GPR25 GPR42 GPR52 GRPEL2 HCRT HEATR1 HERC4 HIKESHI HK1 HKDC1 HMCN1 HNRNPH3 HSFY1 HSFY2 HSPB9 HTR4 IER5 IGFN1 INAVA IRF2BP2 IVNS1ABP JMJD1C KAT2A KAT6B KCNH4 KCNMA1 KCNT2 KDM5D KIAA1614 KIF21B KIF5B KIFAP3 KLHL20 LAD1 LAMC1 LAMC2 LCE3B LCE3C LGALS8 LGALS9C LHX4 LHX9 LIPF LIPJ LIPK LRATD2 LRMDA LRRC20 LRRTM2 LRRTM3 LYST MACROH2A2 MAT1A MBL2 MCU ME3 MEGF8 METTL13 MIER2 MR1 MRPS14 MRPS16 MTR MYC MYOC MYOZ1 MYPN NCF2 NDST2 NEK7 NEUROG3 NIBAN1 NID1 NLGN4Y NLN NMNAT2 NODAL NPFFR1 NPHS2 NPL NR5A2 NRBF2 NRP1 NTMT2 NUDT13 NUTM2B ODR4 OGDHL OIT3 OR4F17 OR51A2 OVCH1 P4HA1 PAFAH1B3 PARD3 PBLD PCBD1 PCDH11Y PCYOX1L PDC PHLDA3 PICALM PIK3R1 PKP1 PLA2G12B PLA2G4A PLAC9 PLAU POFUT4 POLR3A PPA1 PPIF PPP3CB PPWD1 PRDX6 PRF1 PRG4 PRKG1 PROP1 PRR19 PRRX1 PRY PRY2 PTEN PTGS2 PTHLH PTPRC QSOX1 RAB5C RABGAP1L RALGPS2 RAN RASAL2 RBMY1A1 RBMY1B RBMY1E RBMY1F RBMY1J RC3H1 REEP3 RGL1 RGS1 RGS13 RGS16 RGS18 RGS2 RGS21 RGS8 RGSL1 RHOBTB1 RNASEL RNF2 RNLS RO60 RPS24 RPS4Y1 RPS4Y2 RTKN2 RUFY2 RYR2 SAMD8 SAR1A SCAPER SCYL3 SEC24C SERPINC1 SFTPA1 SFTPA2 SFTPD SGMS1 SGPL1 SGTB SH2D4B SH3TC2 SHCBP1L SIL1 SIRT1 SLC18A3 SLC25A16 SMG7 SOAT1 SREK1 SRGN SRY STAT3 STAT5A STAT5B STX2 STX6 SUPV3L1 SWT1 SYNPO2L TACR2 TARBP1 TBATA TBL1Y TDRD5 TEDDM1 TEX35 TG TMEM145 TMEM254 TMEM26 TMEM9 TMSB4Y TMTC1 TNFSF18 TNFSF4 TNNI1 TNNT2 TOMM20 TOR1AIP1 TOR1AIP2 TOR3A TPR TRAPPC13 TRIM23 TRMT1L TSEN15 TSPAN14 TSPAN15 TSPY1 TSPY10 TSPY2 TSPY3 TSPY4 TSPY8 TYSND1 UCHL5 USP54 USP9Y UTY VAMP4 VCL VCY VCY1B VDAC2 VPS26A VRK2 WASHC2A XPR1 ZBTB37 ZBTB41 ZCCHC24 ZEB1 ZFY ZMIZ1 ZNF248 ZNF365 ZNF503 ZNF648 ZP4 ZSWIM8 ZWINT

Column: 12920_2020_731_MOESM6_ESM.xlsx-FREEC-gene_name
Caption: the best performer (Figs. 5, S12, Tables S11-S14, Additional files 3, 4, 5 and **6**)  Additional file 6. CNVcalling PC3 CNV calling results for PC3
Genes (261): A1CF ABLIM3 ADAMTS14 ADCY8 ADK ADO ADRB2 AFAP1L1 AGAP5 AGAP6 AIFM2 AMELY ANKRD30A ANKRD45 ANXA11 ANXA7 AP3M1 ARID5B ARRDC3 ASAH2 ASAH2B ASCL5 ATOH7 ATP6V0A1 BPY2 C10orf53 C10orf71 CABCOCO1 CACNA1S CAMK2G CAMSAP2 CAVIN1 CCDC81 CCNY CDY1B CDY2A CDY2B CENPK CENPL CHAT CHCHD1 COL13A1 COMTD1 CREM CSTF2T CTNNA1 CTNNA3 CUL2 DARS2 DAZ1 DAZ2 DDX3Y DHX58 DKK1 DLG5 DNA2 DNAJC12 DNAJC9 DNM3 DRGX DUSP29 DYDC1 DYDC2 ECD EED EGR2 EIF1AY EIF4EBP2 EIF5AL1 EPC1 ERBIN ERCC6 ERGIC2 EYA1 FAM135B FAM149B1 FAM241B FANCL FAR2 FASLG FBXO38 FFAR3 FIRRM FZD8 GHDC GJD4 GPR25 GPR42 GRPEL2 HCRT HERC4 HIKESHI HK1 HKDC1 HNRNPH3 HSFY1 HSFY2 HSPB9 HTR4 IGFN1 INAVA JMJD1C KAT2A KAT6B KCNH4 KCNMA1 KDM5D KIF21B KLHL20 LAD1 LCE3B LCE3C LGALS9C LIPF LIPJ LIPK LRATD2 LRMDA LRRC20 LRRTM2 LRRTM3 MACROH2A2 MAT1A MBL2 MCU ME3 METTL13 MIER2 MRPS16 MYC MYOC MYOZ1 MYPN NDST2 NEUROG3 NLGN4Y NLN NODAL NPFFR1 NR5A2 NRBF2 NRP1 NUDT13 NUTM2B OGDHL OIT3 OR51A2 OVCH1 P4HA1 PAFAH1B3 PARD3 PBLD PCBD1 PCDH11Y PCYOX1L PGBD3 PHLDA3 PICALM PIK3R1 PKP1 PLA2G12B PLAC9 PLAU POFUT4 POLR3A PPA1 PPIF PPP3CB PPWD1 PRDX6 PRF1 PRKG1 PROP1 PRR19 PRY PRY2 PTEN PTHLH RAB5C RAN RBMY1A1 RBMY1B RBMY1E RBMY1F RBMY1J REEP3 RHOBTB1 RNLS RPS24 RPS4Y1 RPS4Y2 RTKN2 RUFY2 SAMD8 SAR1A SCAPER SEC24C SFTPA1 SFTPA2 SFTPD SGMS1 SGPL1 SGTB SH2D4B SH3TC2 SIL1 SIRT1 SLC18A3 SLC25A16 SREK1 SRGN SRY STAT3 STAT5A STAT5B STX2 SUPV3L1 SYNPO2L TACR2 TBATA TBL1Y TG TMEM145 TMEM254 TMEM26 TMEM9 TMSB4Y TMTC1 TNFSF18 TNFSF4 TNNI1 TNNT2 TRAPPC13 TRIM23 TSPAN14 TSPAN15 TSPY1 TSPY10 TSPY2 TSPY3 TSPY4 TSPY8 TYSND1 USP54 USP9Y UTY VAMP4 VCL VCY VCY1B VDAC2 VPS26A VRK2 ZCCHC24 ZFY ZMIZ1 ZNF248 ZNF365 ZNF503 ZSWIM8 ZWINT

Column: 12920_2020_731_MOESM6_ESM.xlsx-CNVnator-gene_name
Caption: the best performer (Figs. 5, S12, Tables S11-S14, Additional files 3, 4, 5 and **6**)  Additional file 6. CNVcalling PC3 CNV calling results for PC3
Genes (379): A1CF ABL2 ABLIM3 ACBD6 ACTN2 ADAMTS14 ADCY8 ADK ADO ADRB2 AFAP1L1 AGAP5 AGAP6 AIFM2 AMELY ANGPTL1 ANKRD30A ANKRD45 ANXA11 ANXA7 AP3M1 APOBEC4 ARHGAP12 ARID4B ARID5B ARPC5 ARRDC3 ASAH2 ASAH2B ASCL5 ASPM ATOH7 ATP6V0A1 ATP6V1G3 AXDND1 B3GALNT2 B3GALT2 BPY2 C10orf53 C10orf71 C1orf21 C1orf53 CABCOCO1 CACNA1E CACNA1S CACYBP CAMK2G CAMSAP2 CAVIN1 CCDC81 CCNY CDC73 CDY1B CDY2A CDY2B CENPK CENPL CEP350 CFH CFHR1 CFHR2 CFHR3 CFHR4 CFHR5 CHAT CHCHD1 COA6 COL13A1 COMTD1 CRB1 CREM CSTF2T CTNNA1 CTNNA3 CUL2 DARS2 DAZ1 DAZ2 DDX3Y DENND1B DHX58 DHX9 DKK1 DLG5 DNA2 DNAJC12 DNAJC9 DNM3 DRGX DUSP29 DYDC1 DYDC2 ECD EDARADD EDEM3 EED EGR2 EIF1AY EIF4EBP2 EIF5AL1 EPC1 ERBIN ERCC6 ERGIC2 EYA1 F13B FAM135B FAM149B1 FAM163A FAM20B FAM241B FANCL FAR2 FASLG FBXO38 FFAR3 FIRRM FZD8 GGPS1 GHDC GJD4 GLRX2 GLUL GNG4 GPR137B GPR25 GPR42 GPR52 GRPEL2 HCRT HEATR1 HERC4 HIKESHI HK1 HKDC1 HMCN1 HNRNPH3 HSFY1 HSFY2 HSPB9 HTR4 IER5 IGFN1 INAVA IRF2BP2 IVNS1ABP JMJD1C KAT2A KAT6B KCNH4 KCNMA1 KCNT2 KDM5D KIAA1614 KIF21B KIF5B KIFAP3 KLHL20 LAD1 LAMC1 LAMC2 LCE3B LCE3C LGALS8 LGALS9C LHX4 LHX9 LIPF LIPJ LIPK LRATD2 LRMDA LRRC20 LRRTM2 LRRTM3 LYST MACROH2A2 MAT1A MBL2 MCU ME3 MEGF8 METTL13 MIER2 MR1 MRPS14 MRPS16 MTR MYC MYOC MYOZ1 MYPN NCF2 NDST2 NEK7 NEUROG3 NIBAN1 NID1 NLGN4Y NLN NMNAT2 NODAL NPFFR1 NPHS2 NPL NR5A2 NRBF2 NRP1 NTMT2 NUDT13 NUTM2B ODR4 OGDHL OIT3 OR4F17 OR51A2 OVCH1 P4HA1 PAFAH1B3 PARD3 PBLD PCBD1 PCDH11Y PCYOX1L PDC PGBD3 PHLDA3 PICALM PIK3R1 PKP1 PLA2G12B PLA2G4A PLAC9 PLAU POFUT4 POLR3A PPA1 PPIF PPP3CB PPWD1 PRDX6 PRF1 PRG4 PRKG1 PROP1 PRR19 PRRX1 PRY PRY2 PTEN PTGS2 PTHLH PTPRC QSOX1 RAB5C RABGAP1L RALGPS2 RAN RASAL2 RBMY1A1 RBMY1B RBMY1E RBMY1F RBMY1J RC3H1 REEP3 RGL1 RGS1 RGS13 RGS16 RGS18 RGS21 RGS8 RGSL1 RHOBTB1 RNASEL RNF2 RNLS RO60 RPS24 RPS4Y1 RPS4Y2 RTKN2 RUFY2 RYR2 SAMD8 SAR1A SCAPER SCYL3 SEC24C SERPINC1 SFTPA1 SFTPA2 SFTPD SGMS1 SGPL1 SGTB SH2D4B SH3TC2 SHCBP1L SIL1 SIRT1 SLC18A3 SLC25A16 SMG7 SOAT1 SREK1 SRGN SRY STAT3 STAT5A STAT5B STX2 STX6 SUPV3L1 SWT1 SYNPO2L TACR2 TARBP1 TBATA TBCE TBL1Y TDRD5 TEDDM1 TEX35 TG TMEM145 TMEM254 TMEM26 TMEM9 TMSB4Y TMTC1 TNFSF18 TNFSF4 TNNI1 TNNT2 TOMM20 TOR1AIP1 TOR1AIP2 TOR3A TPR TRAPPC13 TRIM23 TRMT1L TSEN15 TSPAN14 TSPAN15 TSPY1 TSPY10 TSPY2 TSPY3 TSPY4 TSPY8 TYSND1 UCHL5 USP54 USP9Y UTY VAMP4 VCL VCY VCY1B VDAC2 VPS26A VRK2 XPR1 ZBTB37 ZBTB41 ZCCHC24 ZEB1 ZFY ZMIZ1 ZNF248 ZNF365 ZNF503 ZNF648 ZP4 ZSWIM8 ZWINT

Column: 12920_2020_731_MOESM12_ESM.xlsx-ReadDepth-cosmic_gene; 12920_2020_731_MOESM12_ESM.xlsx-ReadDepth-gene_name; 12920_2020_731_MOESM12_ESM.xlsx-SVDetect_simNormal-cosmic_gene; 12920_2020_731_MOESM12_ESM.xlsx-SVDetect_simNormal-gene_name; 12920_2020_731_MOESM12_ESM.xlsx-FREEC-cosmic_gene; and 47 more
Caption: (Figs. 4, S13- S15, Tables S8-S10, Additional files 7, 8, 9, 10, 11 and **12**)  Additional file 12. CNVcalling SKBR3–6 cells CNV calling results for SKBR3–6 cells
Genes (180): ANXA13 ARF5 ARL5C ATAD2 ATP6V1F BTNL3 C8orf76 CACNB1 CALB1 CALU CASC3 CCDC136 CDC6 CDH1 CDH3 CDK12 CNBD1 COL14A1 COLEC10 CSF3 CSMD3 DCAF4L2 DECR1 DEPTOR DERL1 DSCC1 EIF3H ELOC ENPP2 ERBB2 EXT1 FAM91A1 FBXL20 FBXO32 FER1L6 FLNC FOXP2 FSCN3 GARIN1A GARIN1B GCC1 GDAP1 GRB7 GRM8 GSDMA GSDMB HAS2 HEY1 HNF4G IKZF3 IL7 IMPDH1 IRF5 JPH1 KCNB2 KCNQ3 KLHL38 KRT33A KRT33B KRT34 KRTAP16-1 KRTAP17-1 KRTAP29-1 KRTAP4-1 KRTAP4-12 KRTAP4-2 KRTAP4-3 KRTAP4-4 KRTAP4-5 KRTAP4-6 KRTAP9-1 KRTAP9-2 KRTAP9-3 KRTAP9-4 KRTAP9-8 KRTAP9-9 LACTB2 LEP LRRC3C LRRC4 LRRC69 LY96 MED1 MED24 MED30 METTL2B MMP16 MRPL13 MRPS28 MSC MSL1 MTBP MTSS1 MYC NBN NDUFB9 NECAB1 NEUROD2 NR1D1 NTAQ1 OPN1SW ORMDL3 OSGIN2 OTUD6B PAX4 PEX2 PGAP3 PIP4P2 PKIA PLXDC1 PNMT POU5F1B PPP1R1B PRRT4 PSMD3 RAPGEFL1 RBM28 RDH10 RIPK2 RNF139 RPL19 RPL7 RPSA2 SACK1A SAMD12 SLC26A7 SLC30A8 SNAI2 SND1 SNTB1 STAC2 STARD3 STAU2 STMN2 TAF2 TATDN1 TCAP TENM2 TERF1 THRA TMEM65 TMEM70 TNFRSF11B TPD52 TRAM1 TRPA1 TRPS1 TYW2 UBE2W WIPF2 XKR9 ZBTB10 ZFHX4 ZHX1 ZHX2 ZNF100 ZNF208 ZNF257 ZNF429 ZNF43 ZNF430 ZNF431 ZNF493 ZNF626 ZNF675 ZNF676 ZNF681 ZNF704 ZNF708 ZNF724 ZNF729 ZNF730 ZNF737 ZNF738 ZNF800 ZNF85 ZNF91 ZNF98 ZNF99 ZPBP2

Column: 12920_2020_731_MOESM12_ESM.xlsx-ReadDepth-gene_ID; 12920_2020_731_MOESM12_ESM.xlsx-SVDetect_simNormal-gene_ID; 12920_2020_731_MOESM12_ESM.xlsx-FREEC-gene_ID; 12920_2020_731_MOESM12_ESM.xlsx-CNVnator-gene_ID; 12920_2020_731_MOESM12_ESM.xlsx-MetaCNV-gene_ID; and 26 more
Caption: (Figs. 4, S13- S15, Tables S8-S10, Additional files 7, 8, 9, 10, 11 and **12**)  Additional file 12. CNVcalling SKBR3–6 cells CNV calling results for SKBR3–6 cells
Genes (180): ANXA13 ARF5 ARL5C ATAD2 ATP6V1F BTNL3 C8orf76 CACNB1 CALB1 CALU CASC3 CCDC136 CCN3 CDC6 CDH1 CDH3 CDK12 CNBD1 COL14A1 COLEC10 CSF3 CSMD3 DCAF4L2 DECR1 DEPTOR DERL1 DSCC1 EIF3H ELOC ENPP2 ERBB2 EXT1 FAM91A1 FBXL20 FBXO32 FER1L6 FLNC FOXP2 FSCN3 GARIN1A GARIN1B GCC1 GDAP1 GRB7 GRM8 GSDMA GSDMB HAS2 HEY1 HNF4G IKZF3 IL7 IMPDH1 IRF5 JPH1 KCNB2 KCNQ3 KLHL38 KRT33A KRT33B KRT34 KRTAP16-1 KRTAP17-1 KRTAP29-1 KRTAP4-1 KRTAP4-12 KRTAP4-2 KRTAP4-3 KRTAP4-4 KRTAP4-5 KRTAP4-6 KRTAP9-1 KRTAP9-2 KRTAP9-3 KRTAP9-4 KRTAP9-8 KRTAP9-9 LACTB2 LEP LRRC3C LRRC4 LRRC69 LY96 MED1 MED24 MED30 METTL2B MMP16 MRPL13 MRPS28 MSC MSL1 MTBP MTSS1 MYC NBN NDUFB9 NECAB1 NEUROD2 NR1D1 NTAQ1 OPN1SW ORMDL3 OSGIN2 OTUD6B PAX4 PEX2 PGAP3 PIP4P2 PKIA PLXDC1 PNMT POU5F1B PPP1R1B PRRT4 PSMD3 RAPGEFL1 RBM28 RDH10 RIPK2 RNF139 RPL19 RPL7 SACK1A SAMD12 SLC26A7 SLC30A8 SNAI2 SND1 SNTB1 STAC2 STARD3 STAU2 STMN2 TAF2 TATDN1 TCAP TENM2 TERF1 THRA TMEM65 TMEM70 TNFRSF11B TPD52 TRAM1 TRPA1 TRPS1 TYW2 UBE2W WIPF2 XKR9 ZBTB10 ZFHX4 ZHX1 ZHX2 ZNF100 ZNF208 ZNF257 ZNF429 ZNF43 ZNF430 ZNF431 ZNF493 ZNF626 ZNF675 ZNF676 ZNF681 ZNF704 ZNF708 ZNF724 ZNF729 ZNF730 ZNF737 ZNF738 ZNF800 ZNF85 ZNF91 ZNF98 ZNF99 ZPBP2

Column: 12920_2020_731_MOESM12_ESM.xlsx-FREEC-gene_name
Caption: (Figs. 4, S13- S15, Tables S8-S10, Additional files 7, 8, 9, 10, 11 and **12**)  Additional file 12. CNVcalling SKBR3–6 cells CNV calling results for SKBR3–6 cells
Genes (176): ANXA13 ARF5 ARL5C ATAD2 ATP6V1F BTNL3 C8orf76 CACNB1 CALB1 CALU CASC3 CCDC136 CDC6 CDH1 CDH3 CDK12 CNBD1 COL14A1 COLEC10 CSF3 CSMD3 DCAF4L2 DECR1 DEPTOR DERL1 DSCC1 EIF3H ENPP2 ERBB2 EXT1 FAM91A1 FBXL20 FBXO32 FER1L6 FLNC FOXP2 FSCN3 GARIN1A GARIN1B GCC1 GDAP1 GRB7 GRM8 GSDMA GSDMB HAS2 HEY1 HNF4G IKZF3 IL7 IMPDH1 IRF5 JPH1 KCNB2 KCNQ3 KLHL38 KRT33A KRT33B KRT34 KRTAP16-1 KRTAP17-1 KRTAP29-1 KRTAP4-1 KRTAP4-12 KRTAP4-2 KRTAP4-3 KRTAP4-4 KRTAP4-5 KRTAP4-6 KRTAP9-1 KRTAP9-2 KRTAP9-3 KRTAP9-4 KRTAP9-8 KRTAP9-9 LACTB2 LEP LRRC3C LRRC4 LRRC69 MED1 MED24 MED30 METTL2B MMP16 MRPL13 MRPS28 MSC MSL1 MTBP MTSS1 MYC NBN NDUFB9 NECAB1 NEUROD2 NR1D1 NTAQ1 OPN1SW ORMDL3 OSGIN2 OTUD6B PAX4 PEX2 PGAP3 PIP4P2 PKIA PLXDC1 PNMT POU5F1B PPP1R1B PRRT4 PSMD3 RAPGEFL1 RBM28 RDH10 RIPK2 RNF139 RPL19 RPL7 RPSA2 SACK1A SAMD12 SLC26A7 SLC30A8 SNAI2 SND1 SNTB1 STAC2 STARD3 STAU2 STMN2 TAF2 TATDN1 TCAP TENM2 TERF1 THRA TMEM65 TNFRSF11B TPD52 TRAM1 TRPA1 TRPS1 TYW2 WIPF2 XKR9 ZBTB10 ZFHX4 ZHX1 ZHX2 ZNF100 ZNF208 ZNF257 ZNF429 ZNF43 ZNF430 ZNF431 ZNF493 ZNF626 ZNF675 ZNF676 ZNF681 ZNF704 ZNF708 ZNF724 ZNF729 ZNF730 ZNF737 ZNF738 ZNF800 ZNF85 ZNF91 ZNF98 ZNF99 ZPBP2

Column: 12920_2020_731_MOESM12_ESM.xlsx-CNVnator-gene_name
Caption: (Figs. 4, S13- S15, Tables S8-S10, Additional files 7, 8, 9, 10, 11 and **12**)  Additional file 12. CNVcalling SKBR3–6 cells CNV calling results for SKBR3–6 cells
Genes (173): ANXA13 ARF5 ARL5C ATAD2 ATP6V1F BTNL3 C8orf76 CACNB1 CALB1 CALU CASC3 CCDC136 CDC6 CDH1 CDH3 CDK12 CNBD1 COL14A1 COLEC10 CSF3 CSMD3 DCAF4L2 DECR1 DEPTOR DERL1 DSCC1 EIF3H ELOC ENPP2 ERBB2 EXT1 FAM91A1 FBXL20 FBXO32 FER1L6 FLNC FOXP2 FSCN3 GARIN1A GARIN1B GCC1 GDAP1 GRB7 GRM8 GSDMA GSDMB HAS2 HEY1 HNF4G IKZF3 IL7 IMPDH1 IRF5 JPH1 KCNB2 KCNQ3 KLHL38 KRT33A KRT33B KRT34 KRTAP16-1 KRTAP17-1 KRTAP29-1 KRTAP4-1 KRTAP4-12 KRTAP4-2 KRTAP4-3 KRTAP4-4 KRTAP4-5 KRTAP4-6 KRTAP9-1 KRTAP9-2 KRTAP9-3 KRTAP9-4 KRTAP9-8 KRTAP9-9 LACTB2 LEP LRRC3C LRRC4 LRRC69 LY96 MED1 MED24 MED30 METTL2B MMP16 MRPL13 MRPS28 MSC MSL1 MTBP MTSS1 MYC NBN NDUFB9 NECAB1 NEUROD2 NR1D1 NTAQ1 OPN1SW ORMDL3 OSGIN2 OTUD6B PAX4 PGAP3 PIP4P2 PKIA PLXDC1 PNMT POU5F1B PPP1R1B PRRT4 PSMD3 RAPGEFL1 RBM28 RDH10 RIPK2 RNF139 RPL19 RPL7 RPSA2 SACK1A SAMD12 SLC26A7 SLC30A8 SNAI2 SND1 SNTB1 STAC2 STARD3 STAU2 STMN2 TAF2 TATDN1 TCAP TENM2 TERF1 THRA TMEM65 TMEM70 TNFRSF11B TPD52 TRAM1 TRPA1 TRPS1 TYW2 UBE2W WIPF2 XKR9 ZBTB10 ZFHX4 ZHX1 ZHX2 ZNF100 ZNF208 ZNF257 ZNF429 ZNF43 ZNF493 ZNF626 ZNF675 ZNF676 ZNF681 ZNF704 ZNF724 ZNF729 ZNF730 ZNF737 ZNF800 ZNF98 ZNF99 ZPBP2

Column: 12920_2020_731_MOESM7_ESM.xlsx-CNVnator-gene_name
Caption: the majority of the coverage levels (Figs. 4, S13- S15, Tables S8-S10, Additional files **7**)  Additional file 7. CNVcalling SKBR3–1 cell CNV calling results for SKBR3–1 cell
Genes (155): ANXA13 ARF5 ARL5C ATAD2 ATP6V1F BTNL3 C8orf76 CACNB1 CALB1 CALU CASC3 CCDC136 CDK12 CNBD1 COL14A1 COLEC10 CSF3 CSMD3 DCAF4L2 DECR1 DEPTOR DSCC1 EIF3H ELOC ENPP2 ERBB2 EXT1 FAM91A1 FBXL20 FBXO32 FER1L6 FLNC FOXP2 FSCN3 GARIN1A GARIN1B GCC1 GDAP1 GRB7 GRM8 GSDMA GSDMB HAS2 HEY1 HNF4G IKZF3 IL7 IMPDH1 JPH1 KCNB2 KCNQ3 KLHL38 KRTAP16-1 KRTAP17-1 KRTAP29-1 KRTAP4-1 KRTAP4-12 KRTAP4-2 KRTAP4-3 KRTAP4-4 KRTAP4-5 KRTAP4-6 KRTAP9-1 KRTAP9-2 KRTAP9-3 KRTAP9-4 KRTAP9-8 KRTAP9-9 LACTB2 LEP LRRC3C LRRC4 LRRC69 LY96 MED1 MED24 METTL2B MMP16 MRPS28 MSC MSL1 MTBP MTSS1 MYC NBN NDUFB9 NECAB1 NEUROD2 NTAQ1 ORMDL3 OSGIN2 OTUD6B PAX4 PEX2 PGAP3 PIP4P2 PKIA PLXDC1 PNMT POU5F1B PPP1R1B PRRT4 PSMD3 RAPGEFL1 RBM28 RDH10 RIPK2 RPL19 SACK1A SAMD12 SLC26A7 SLC30A8 SND1 SNTB1 STAC2 STARD3 STAU2 STMN2 TAF2 TATDN1 TCAP TENM2 TERF1 THRA TMEM65 TMEM70 TNFRSF11B TPD52 TRAM1 TRPA1 TRPS1 UBE2W WIPF2 XKR9 ZBTB10 ZFHX4 ZHX1 ZHX2 ZNF100 ZNF43 ZNF430 ZNF431 ZNF493 ZNF626 ZNF675 ZNF704 ZNF708 ZNF724 ZNF730 ZNF738 ZNF800 ZNF85 ZNF98 ZNF99 ZPBP2

Column: 12920_2020_731_MOESM4_ESM.xlsx-ReadDepth-cosmic_gene; 12920_2020_731_MOESM4_ESM.xlsx-ReadDepth-gene_ID; 12920_2020_731_MOESM4_ESM.xlsx-SVDetect_simNormal-cosmic_gene; 12920_2020_731_MOESM4_ESM.xlsx-SVDetect_simNormal-gene_ID; 12920_2020_731_MOESM4_ESM.xlsx-SVDetect_matchedNormal-cosmic_gene; and 13 more
Caption: four tested cancer cell lines, it was the best performer (Figs. 5, S12, Tables S11-S1**4**)  Additional file 4. CNVcalling HCC2218 CNV calling results for HCC2218
Genes (230): ABCB10 ABCC3 ABI3 ACSF2 ACTA1 AGT AMELY ANKRD40 APPBP2 ARF1 ARMC7 ARV1 ATP5MC1 ATP5PD B4GALNT2 BCAS3 BPY2 BRIP1 BTBD17 C1orf198 C1orf35 CA4 CACNA1G CACNG1 CACNG4 CACNG5 CALCOCO2 CAPN9 CASKIN2 CCSAP CD300A CD300C CD300E CD300LB CD300LD CD300LF CDC42BPA CDH1 CDH3 CDK12 CDR2L CDY1 CDY1B CFHR3 CHAD CHCT1 CLTC COG2 COL1A1 COQ8A DAZ1 DAZ2 DDX3Y DISC1 DLX3 DLX4 DNAI2 EGLN1 EIF1AY EME1 EPN3 ERBB2 ERLN EXOC8 FADS6 FAM117A FAM89A FDXR FSAF1 GALNT2 GGA3 GIP GJC2 GNGT2 GNPAT GPR142 GPRC5C GRB2 GRB7 GRIN2C GUK1 H2AC25 H3-4 HEATR6 HELZ HID1 HOXB1 HOXB13 HOXB2 HOXB3 HOXB4 HOXB5 HOXB6 HOXB7 HOXB8 HOXB9 HSFY1 HSFY2 IBA57 IGF2BP1 INTS2 ITGA3 ITPKB JMJD4 JPT1 KAT7 KCTD2 KDM5D KIF19 LCE3B LCE3C LIN9 LLGL2 LRRC59 LUC7L3 MAP10 MED13 MIEN1 MIF4GD MIXL1 MRPL27 MRPL55 MRPL58 MRPS7 MYCBPAP MYO15B NACA2 NAT9 NEUROD2 NGFR NHERF1 NLGN4Y NT5C NTPCR NUP133 NUP85 NXPH3 OBSCN OTOP2 OTOP3 PARP1 PCDH11Y PCNX2 PDK2 PGAP3 PGBD5 PHB1 PHOSPHO1 PNMT PPM1D PPP1R1B PRAC1 PRKCA PRSS38 PRY PSEN2 PTRH2 RAB37 RAB4A RBMY1F RBMY1J RECQL5 RHOU RNF187 RNFT1 RPL38 RPS4Y1 RPS4Y2 RPS6KB1 RSAD1 SAMD14 SAP30BP SCAPER SDK2 SGCA SIPA1L2 SKAP1 SLC16A5 SLC25A19 SLC35B1 SLC38A12 SMIM5 SNAP47 SNF8 SNTG1 SPAG9 SPATA20 SPOP SPRTN SRY STARD3 STUM SUMO2 TAC4 TAF5L TBL1Y TBX2 TBX4 TCAP TGIF2LY TMEM92 TMEM94 TMSB4Y TOB1 TRIM11 TRIM17 TRIM67 TSEN54 TSNAX TTC13 TTLL6 TTYH2 TUBD1 UBE2Z UGT2B17 URB2 USH1G USP32 USP9Y UTY VCY VCY1B VMP1 WFIKKN2 WNT3A WNT9A XYLT2 ZFY ZNF652 ZNF678

Column: 12920_2020_731_MOESM4_ESM.xlsx-ReadDepth-gene_name; 12920_2020_731_MOESM4_ESM.xlsx-FREEC-gene_name; 12920_2020_731_MOESM4_ESM.xlsx-MetaCNV-gene_name
Caption: four tested cancer cell lines, it was the best performer (Figs. 5, S12, Tables S11-S1**4**)  Additional file 4. CNVcalling HCC2218 CNV calling results for HCC2218
Genes (203): ABCB10 ABCC3 ABI3 ACSF2 ACTA1 AGT ANKRD40 APPBP2 ARF1 ARMC7 ARV1 ATP5MC1 ATP5PD B4GALNT2 BCAS3 BRIP1 BTBD17 C1orf198 C1orf35 CA4 CACNA1G CACNG1 CACNG4 CACNG5 CALCOCO2 CAPN9 CASKIN2 CCSAP CD300A CD300C CD300E CD300LB CD300LD CD300LF CDC42BPA CDH1 CDH3 CDK12 CDR2L CFHR3 CHAD CHCT1 CLTC COG2 COL1A1 COQ8A DISC1 DLX3 DLX4 DNAI2 EGLN1 EME1 EPN3 ERBB2 ERLN EXOC8 FADS6 FAM117A FAM89A FDXR FSAF1 GALNT2 GGA3 GIP GJC2 GNGT2 GNPAT GPR142 GPRC5C GRB2 GRB7 GRIN2C GUK1 H2AC25 H3-4 HEATR6 HELZ HID1 HOXB1 HOXB13 HOXB2 HOXB3 HOXB4 HOXB5 HOXB6 HOXB7 HOXB8 HOXB9 IBA57 IGF2BP1 INTS2 ITGA3 ITPKB JMJD4 JPT1 KAT7 KCTD2 KIF19 LCE3B LCE3C LIN9 LLGL2 LRRC59 LUC7L3 MAP10 MED13 MIEN1 MIF4GD MIXL1 MRPL27 MRPL55 MRPL58 MRPS7 MYCBPAP MYO15B NACA2 NAT9 NEUROD2 NGFR NHERF1 NT5C NTPCR NUP133 NUP85 NXPH3 OBSCN OTOP2 OTOP3 PARP1 PCNX2 PDK2 PGAP3 PGBD5 PHB1 PHOSPHO1 PNMT PPM1D PPP1R1B PRAC1 PRKCA PRSS38 PSEN2 PTRH2 RAB37 RAB4A RECQL5 RHOU RNF187 RNFT1 RPL38 RPS6KB1 RSAD1 SAMD14 SAP30BP SCAPER SDK2 SGCA SIPA1L2 SKAP1 SLC16A5 SLC25A19 SLC35B1 SLC38A12 SMIM5 SNAP47 SNF8 SNTG1 SPAG9 SPATA20 SPOP SPRTN STARD3 STUM SUMO2 TAC4 TAF5L TBX2 TBX4 TCAP TMEM92 TMEM94 TOB1 TRIM11 TRIM17 TRIM67 TSEN54 TSNAX TTC13 TTLL6 TTYH2 TUBD1 UBE2Z UGT2B17 URB2 USH1G USP32 VMP1 WFIKKN2 WNT3A WNT9A XYLT2 ZNF652 ZNF678

Column: 12920_2020_731_MOESM4_ESM.xlsx-SVDetect_simNormal-gene_name
Caption: four tested cancer cell lines, it was the best performer (Figs. 5, S12, Tables S11-S1**4**)  Additional file 4. CNVcalling HCC2218 CNV calling results for HCC2218
Genes (213): ABCB10 ABCC3 ABI3 ACSF2 ACTA1 AGT ANKRD40 APPBP2 ARF1 ARMC7 ARV1 ATP5MC1 ATP5PD B4GALNT2 BCAS3 BRIP1 BTBD17 C1orf198 C1orf35 CA4 CACNA1G CACNG1 CACNG4 CACNG5 CALCOCO2 CAPN9 CASKIN2 CCSAP CD300A CD300C CD300E CD300LB CD300LD CD300LF CDC42BPA CDH1 CDH3 CDK12 CDR2L CFHR3 CHAD CHCT1 CLTC COG2 COL1A1 COQ8A DAZ2 DISC1 DLX3 DLX4 DNAI2 EGLN1 EME1 EPN3 ERBB2 ERLN EXOC8 FADS6 FAM117A FAM89A FDXR FSAF1 GALNT2 GGA3 GIP GJC2 GNGT2 GNPAT GPR142 GPRC5C GRB2 GRB7 GRIN2C GUK1 H2AC25 H3-4 HEATR6 HELZ HID1 HOXB1 HOXB13 HOXB2 HOXB3 HOXB4 HOXB5 HOXB6 HOXB7 HOXB8 HOXB9 IBA57 IGF2BP1 INTS2 ITGA3 ITPKB JMJD4 JPT1 KAT7 KCTD2 KDM5D KIF19 LCE3C LIN9 LLGL2 LRRC59 LUC7L3 MAP10 MED13 MIEN1 MIF4GD MIXL1 MRPL27 MRPL55 MRPL58 MRPS7 MYCBPAP MYO15B NACA2 NAT9 NEUROD2 NGFR NHERF1 NLGN4Y NT5C NTPCR NUP133 NUP85 NXPH3 OBSCN OTOP2 OTOP3 PARP1 PCDH11Y PCNX2 PDK2 PGAP3 PGBD5 PHB1 PHOSPHO1 PNMT PPM1D PPP1R1B PRAC1 PRKCA PRSS38 PSEN2 PTRH2 RAB37 RAB4A RBMY1J RECQL5 RHOU RNF187 RNFT1 RPL38 RPS4Y1 RPS6KB1 RSAD1 SAMD14 SAP30BP SCAPER SDK2 SGCA SIPA1L2 SKAP1 SLC16A5 SLC25A19 SLC35B1 SLC38A12 SMIM5 SNAP47 SNF8 SNTG1 SPAG9 SPATA20 SPOP SPRTN STARD3 STUM SUMO2 TAC4 TAF5L TBL1Y TBX2 TBX4 TCAP TGIF2LY TMEM92 TMEM94 TOB1 TRIM11 TRIM17 TRIM67 TSEN54 TSNAX TTC13 TTLL6 TTYH2 TUBD1 UBE2Z UGT2B17 URB2 USH1G USP32 UTY VCY VCY1B VMP1 WFIKKN2 WNT3A WNT9A XYLT2 ZNF652 ZNF678
